Gene lists read by software from the paper's tables and supplementary files (Rummagene). Names were converted to human gene symbols, whatever the organism studied; row order is not kept.

Genes (10): AREL1, BOD1L1, FURIN, IGBP1, SLC25A29, SLX4, SPECC1L, SPIDR, TAF9, ZFYVE26
Column: dsx004.nxml--Gene_symbol
Caption: genotypes of these 11 cSNPs and the normalized expression level of the corresponding gene (**Table 5**)  Correlation scores between cSNPs and the expression level of the corresponding geneFURINSLC25A29AREL1ZFYVE26SLX4TAF9SPECC1LSPIDRBOD1LIGBP1MGC151586

Genes (14): ACOT13, BKGD, CFAP57, DDX54, ELP1, ETFDH, HSPD1, MZT1, NDUFA8, NUDT22, PARG, SPSB3, TMEM127, WDR54
Column: dsx004.nxml--Gene_name

Paper: PMC5499805
